Paper: PMC9127603 (part 2 of 3)
Source: Rummagene, which extracts columns of genes from supplementary tables. Genes are given as human symbols even where the study used another organism, and not in the table's order.

Column: mmc3.xlsx-Table_S3D-Table_S3D_Differentially_expressed_genes_between_NCM_of_dengue_versus_healthy_Related_to_Figure_1C; mmc3.xlsx-Table_S3D-Unnamed_5; mmc3.xlsx-Table_S3D-Unnamed_13
Genes (1252): TNFAIP3 POLR1H VCAN MCCC2 IDH3A PIK3CG NICOL1 KLHL22 ZDHHC12 TMUB1 CD38 SOCS3 LIMD1 BATF ATP5F1E RBX1 SFT2D2 CAT FLT1 GPR84 ARID2 TAF15 PARP3 COX6C TNFSF12 SQLE SUGP2 SLC37A4 MAN2A2 CREG1 PRRG4 SLIRP SMG9 ENTPD4 SH3YL1 EAPP UQCC5 PELI3 SLC39A10 CDKN1A RAB3D CHST12 IFIT1 IL4I1 TCERG1 AIM2 CIITA TMSB4X SUB1 ZNF669 ATF1 MYO15B COA3 ATP2A3 BTBD7 SELENOK DNAH1 SCNM1 TPRKB ITGB3BP MILR1 TMEM123 TP53INP2 UPP1 PDE8B UQCRB SPRED1 DDB2 CXCR2 ENDOG WDR4 SUMF1 MSRB2 SMYD2 CHML SDSL PDE7A LTF FBXW11 SCD IPO5 HLX TMC8 TNS1 LGMN ANKH POC1A GLMP EIF4A1 MRPL36 CBL LYZ CLEC2B TNNT1 ACAD10 NADSYN1 PHF1 SLC40A1 CBFA2T3 ADGRG3 SUN1 CCDC186 IL32 AGO1 CASP5 BRI3 BCLAF3 PPBP PSMA6 CIAO2A CLEC4E AEN PSMB9 SMIM8 FBXW8 OAS2 MRPL15 RAB1A PSMG2 BUD31 CREM MTHFD2 SCART1 E2F2 BCOR CDK5 GBP1 C2 IER3 IDO1 ATP2B4 ITGAX UVSSA TXN SYTL3 ALPK1 GSTM4 CGRRF1 POLR2A MRPS25 CCDC71L PCGF6 RIOX2 DMWD FAM168B YOD1 MTR NR1H2 ATP10A GK5 ATP2B1 CDC50A HGSNAT IVD ARHGEF1 TRMT10C MAP3K20 H2BC5 UBALD2 POLR2B STAT4 COX7B MYBPC3 CMKLR1 OGT NDUFB10 RHEBL1 CD274 SNRPB2 KLHL26 SIRPA EMB PAK4 IL13RA1 MINDY1 TMEM258 DNAJC10 SDF2 EPB41L2 LMNB1 IL11RA PRKAB2 MAFF C1QA LAG3 ERP27 GBP5 IFI6 COX6A1 CCND2 CHSY1 TIFA TBPL1 YPEL3 IFI27 ST6GAL1 ANGEL1 PLP2 DECR2 ETV7 PXN SPATA13 PRPF8 BCL2A1 NXF1 NFATC1 DDX51 SMIM30 FAAP24 FBXO8 H2AC6 MED21 RHOH IARS1 ZNF117 TREM1 CMC1 CMC2 ATP6V1G1 JCHAIN NAPRT STARD10 PDE3B PVR PARP8 SLC2A1 SLC68A1 PPP1R15A ID1 RASGEF1A MAGOH RPS9 HNRNPLL HAPLN3 IL6ST NLRP3 EEF2 C1D GBP3 ZBTB40 MARCKS EBP TGFBR1 TRAPPC13 TAP2 SLC18A1 GMPR RABAC1 PSMA4 KLHL42 DPY19L1 DRAM1 IQCN RMI2 CD2AP SLC1A4 MDM2 THBS1 ITPR1 NTPCR CELF1 SIGLEC7 STAB1 TGM2 XAF1 KBTBD11 SEC31B MAP3K14 RIGI BTN3A1 MTCL2 SLAMF7 FAS PDZD11 TMT1B TMSB10 RFX7 DHCR24 FNDC3B LIMK2 CTSD CRYBG3 CTSL ACTR2 CSPP1 SRSF6 IFITM3 ENG ABI2 COX7C RNASE2 BLVRB SERPINB1 GIMAP4 GTPBP2 ZNF652 URB1 FRY PET100 KCNJ2 MRPS22 PCCA C1orf52 ATRN HAUS1 COXFA4 ASB2 HEBP2 COX14 CERK MRPL54 PRDM1 DYRK2 HAVCR2 DNAAF1 MASTL BBS4 PLEKHG2 DHX38 ZNF253 COX7A2 RUFY4 MDK FKBP11 PAN2 MRPS14 CDKN2C SF3B6 ZKSCAN1 CRADD GPR18 GALM TGFBI DPY30 CTSA GLRX SHTN1 IL18BP SLC16A7 PRXL2C KIAA1958 TRIB2 CARF IL15RA MARCO IL1R2 MRPL44 MRPS23 CBX7 DGAT2 IGFBP7 GM2A ID2 PLAC8 LRRC75A NUSAP1 GCA TAP1 JUP SIL1 MROH6 AXL NCOA3 MAPK8IP3 SORL1 ISG15 SEZ6L SOCS1 LTA4H MEF2C EIF2AK2 DHCR7 NDUFA6 NKG7 INPP5D DIP2A C1QC FUNDC1 PUS7 IFITM1 RNF207 NFKBIA PADI4 ESYT1 SCCPDH H3C10 RPL26L1 ABTB2 PIM2 APOO SAT2 CLIC1 FDXR PHACTR2 RASGRP3 ATG4A EVI2A NINJ1 CXCL10 CES1 NBPF8 ATG10 FABP5 HIRIP3 BLZF1 PFKFB3 LARP7 NCF4 PID1 CCL4 KIAA0232 NISCH PFKL CD59 PARP9 HESX1 LSM3 TTLL3 TRIP6 SDC3 PARP11 SHPRH PIM1 LUC7L3 PDCD1LG2 RAI1 SPON2 HPSE GPER1 MGST1 NEK3 TMEM106C MYADM CD14 YJU2 NTNG2 LILRA4 PHC1 KYNU ITGA4 MXD1 DOCK2 NLN ZNF792 COA6 ELOC TIGD1 CDC42EP2 RALGPS1 ENGASE EGR1 ZNF684 CCDC28A PTPN7 SUSD3 ZNF595 CD55 JUN HEXA RPAP1 GZMB MYSM1 CSTF1 POFUT1 STMN1 CTSW KCTD12 UAP1 CCDC88B GABARAPL1 ZNF789 CYP27A1 CD302 IL15 MRPS27 STAT1 DDX39B CIAO2B P2RY6 MNDA IKBKE FOSB ZNF333 SNRPD2 S100A12 TIMM10 ZNHIT6 IRF7 HP HNRNPH1 CMIP COX17 ATP8B4 ITGA5 CD72 CCL4L2 SIN3B ANXA3 CNIH4 DNAJC15 FCGR1A CCDC167 P2RY12 CXXC5 MAD2L1BP CLCC1 ARID5A HERC5 MPO MINPP1 LILRB4 ZCRB1 CHLSN TREX1 RPS27L NOPCHAP1 GIMAP7 LHFPL2 ANAPC10 ZNF641 EMC2 NT5DC4 CLIC4 TSPAN32 H1-2 B2M HNMT PTTG1 CD36 SMIM19 TSNARE1 PDCD10 MGME1 ACP2 PLAAT4 MZT2B THUMPD2 GSN TRIAP1 ST14 SLA DDAH2 FAM110A PLBD1 ARHGAP1 SLC7A5 ORAI2 WDFY4 GPR65 LYSMD2 CCR1 PIM3 SRRM2 ELL2 XYLT1 PLK1 BCL3 TK1 MED30 THOC7 GAN CITED4 OAF IRGQ RWDD1 CKS2 RELB GFOD1 APOL4 TMEM106A FRG1 CD69 OPTN FRMD3 DYSF ATG9A RFTN1 CLEC4D C8orf76 CHMP5 SLC7A6 ADGRD1 RIPOR1 PLAAT3 ARHGEF10L MCRIP2 MRPL46 VWA8 CYB561D1 IFI27L2 SMARCD3 RBM38 TMEM126A EVI2B LCAT BRD1 VCL TIMP1 DCTN6 CBR1 LITAF RPS26 OSM AQP9 SH3BP5L SAMD9 CYFIP2 ITPRIPL2 SLC39A8 COPS2 CMPK2 PRKDC ZSCAN16 TRIM22 CLC IL1RN DPH1 CHST11 SLPI EPHB2 NDUFS5 TASL TMEM126B ETS2 COX5B POLR1A CREB5 TRIO CD300E TIPE1 CYSTM1 EBI3 NKTR MFSD2A LSM1 B4GALT5 STOML2 H2AC11 ZNF496 CXCR1 HBB APOBR KNOP1 NT5C3B SEC61G PLSCR1 POMP CPSF6 MYO10 PSMB3 PLCB2 SH2D3C CARD9 SESN1 NME7 PI4KA TRIM69 SPATS2L ST8SIA4 CD99 UBE2L6 NDUFC1 GEMIN7 C10orf105 SGMS1 PAXBP1 USP18 CAPN10 CCR2 DHRS9 C1QB HMGB2 GK CSTA NET1 GDPD5 HERC2 N4BP2 TRAF2 DDB1 TIAM1 CLK4 DIS3L BICD2 RASA3 SLC2A3 NNT ZNF688 PIAS3 POLR2K GLUL MX1 CCR5 EEF2K FITM2 H3-5 PUS7L OLIG1 KLHDC7B SMPD1 NFKB2 HHEX MSRB1 UGGT1 MED12 WDR11 LDLR ACTA2 PROK2 RENBP ATP5PD TSC22D1 TGOLN2 ABCA1 ZNF79 CISH NDUFB3 TGIF1 S100P PARP4 H2AX PPP2CB CD1D MCTS1 RTP4 KIF21B PDLIM7 EMC7 RNF8 PIEZO1 WDPCP PFKP FAM168A NSL1 CA5B INAFM1 NBPF9 FFAR2 SIPA1L3 SESN2 GFM1 LSM2 MX2 PHKB RNASE6 RAD51B NR1H3 CCL3L1 NEXN DGKG BBC3 CD300LB CREBZF GBE1 DBF4 TOR1B TUBGCP6 CRNKL1 TP53I11 EXOC6B NOTCH4 CAMKK1 CIRSR IFI44 SCARF1 SNRNP200 IFI44L DDIT3 H1-3 GZMA VPS9D1 MAPK3 KLHDC8B ATM RPL36AL FCMR TGM1 PHLDA3 COQ7 PDLIM1 TNFAIP6 BIRC3 GLT1D1 ECHDC3 GADD45A HERC6 GPR183 CXCL2 LRRCC1 NMI GNLY PIP4P2 UQCR10 PCBD2 SCRN1 LAP3 MZB1 DHRSX ZNF169 CD40 ORMDL2 RETN C1GALT1C1 RNF25 RHEB OAS3 GTF2B MMS19 P2RY10 CHCHD1 NOL6 KIAA0040 FCGR3B UBXN2A NECTIN2 CANT1 SYNGR1 RNF125 TNFSF13B PLGRKT CEACAM4 TFEC ZNF589 CCDC127 JOSD2 PSMA3 ZNHIT3 DENND3 CDYL2 MGST2 NXT1 MYBL2 MAST3 ACAT2 TMEM205 QPCT IFIT3 FKBP5 ZNF778 NEFH MRPS18A LRG1 TCN2 AFMID ZXDC C4orf33 P2RX1 GAS6 SUN2 KCTD7 FLNA ZNF350 BCL2L14 SLC35E3 STK17A TMEM60 FAM8A1 CWF19L2 CD244 MS4A6A SLC25A6 CRIPT ANKZF1 SNX30 TTC13 PRDX4 UBXN7 PLXND1 MVB12B EMC3 GTF3C6 H4C3 SEC11C NCOA7 CROCC2 IDH1 CEP192 HEATR1 ASB13 CRISPLD2 SUCNR1 HINT2 NRGN NSMCE2 EIF3L DUSP2 ANAPC13 CENPW MRPL1 TNFSF9 MPEG1 CCDC90B RGL1 MTLN BOLA3 VARS1 RCBTB1 LYRM1 KGD4 SAT1 ALOX5AP ATOX1 GTF2H5 H1-0 VENTX WDR26 G0S2 RPA3 LEPROTL1 LY6E TESC ITGAM IGSF8 POLR2I SMARCA2 TLR4 ZNF335 ACAP1 VPS13D ARHGEF6 PDE4B MSR1 STAP1 CRTC3 TBC1D9 SLCO4A1 PHOSPHO1 UPK3A LILRA5 COG3 FUOM DBI TRIM21 ITGB7 PRPS2 BLOC1S5 SNED1 CLN8 NUDT1 CD84 RSAD2 DBP SKA2 F5 UBXN6 ACSS1 ETFRF1 IFIT2 DIDO1 ZBP1 ITSN2 HIPK3 BASP1 SMCO4 CBFA2T2 IL6 MRPL22 SMIM26 SMIM29 IFI35 GNL3L MAIP1 YEATS4 CD101 PFAS PPARGC1B UBE2S SAMSN1 CAPG TRMT61A NDUFA2 COMMD4 SORT1 ITM2C MRPL14 CEBPD TXNDC17 UQCRH ZNF429 SNAPC5 L1TD1 PITPNM1 PCYOX1 TMEM140 UBR1 SANBR CBR4 PTP4A1 DDIT4 MAP3K7CL GSE1 FMNL3 SELL ZCCHC17 KAZALD1 EGR2 MIDEAS ARHGEF40 LSM5 MRPL27 TRIM5 ARHGEF3 DHX58 RAB37 ADCY3 ZNRD2 GEMIN2 RAP2C C2CD2 ASGR1 IFIH1 GGT1 TXNDC9 MCEMP1 DAGLA GRIN3A NCF1 ATP5ME XPO4 ANAPC1 ZNF217 CD48 SAMD9L SLAMF6 PTX3 DOCK5 NDUFB9 OASL GRN TFPT TRAPPC11 CD82 CLU SP140 MORN2 MCTP2 PREPL ANKRD39 KCNJ15 SERPING1 MYH9 NDUFB1 METTL5 METTL8 AHNAK ADM CYP2U1 SIGLEC1 GLRX2 CCL5 CASP4 STX3 PHPT1 NAT10 SRGAP2C NBPF1 OTUD3 LRP3 ZNF316 SNRPG CCRL2 CISD1 ZC3H12A MT1E BKGD MSMO1 PABPC1 PSMA2 LYAR CXCL8 RPS20 DYNC1H1 TTC3 PDHX ANKS3 RTCB PHACTR1 DTX4 AK6 RSRP1 S100A9 MED23 EIF4B SRGN S100A8 CSF3R BHLHE40 VPS36 TUBB1 CD163 NEK9 CYB5A TATDN3 ANPEP RHBDD3 RAD9A PLD3 LGALS3BP GIMAP2 APOBEC3H ROMO1 DYNLT1 PPM1L CEP85 HCST DELE1 NAIP ACSL1 APOL3 CNNM2 EPSTI1 RASAL3 FFAR3 H2AJ DNASE2 FLOT1 IDE STOM PADI2 CCL3 NPIPB5 PTGS1 CRTAM ATF5 HIP1 NUFIP2 TRAPPC14 CEBPA ATP9B SNRPE NDUFB11 ARHGAP32 SETD7 GPR35 IER3IP1 ACOT13 NSA2 PSMA5 NDUFB6 KCNK6 MS4A4A CXCR4 PCNA ANKRD22 GSTO1 ISG20 CHI3L2 TEP1 PICK1 HERC3 DLC1 CST7 ATP5MJ CFAP36 CCDC85B LARS1 SPINT1 CD63 NAMPT NREP NUBPL MRPL17 SHLD3 MRPS33 TTI2 GPD2 TIMM8B GGH DROSHA INO80C RFXANK BOD1 NR2C2 ZNF573 PPRC1 PIDD1 ATXN2 MGAM STN1 ENTPD1 FKBPL DLG1 SLC12A4 CXCL11 PPIL3 IFI16 ATP5MK ELANE PELO FPR1 FPR2 PHC2 SLC22A4 ALDH2 MRPL41 NIBAN1 PLK2 S100A6 H2BC12 MT2A NDUFA12 MMD SP100 OTOF SGMS2 BOP1 BBS2 ZFC3H1 ACTN1 ACO1 MRPS18C ZNF121 ASCL2 ZNF467 RPS6KA2 SLC45A4 IL1B APOBEC3A PFDN4 GMFG FOS FAM174A TNFSF10 VAMP5 COA4 SLAMF8 HEATR3 DST H6PD NT5C3A HPF1 GATD1 METTL25B CAMP LRR1 CDC42BPB ZG16B C8orf58 TEX30 LPP EXOC3L1 LY96 LATS2 H4C9 MAN2C1 PNN SLC31A2 CCDC32 PHF5A NLRP1 FBXO6 NUCB2

Column: mmc3.xlsx-Table_S3E-Table_S3E_Top_100_most_DEGs_in_Dengue_versus_healthy_in_CM_IM_and_NCM_Related_to_Figure_1C
Genes (80): ACOX2 CCL4 TESPA1 HESX1 CXCL8 MPO OTOF RHOH CXCL2 PLAC8 RASGRP3 ISG15 IFITM1 IFIT3 RNASE2 CCL4L2 RNASE3 CLU IFI27 MZB1 ADAMTS2 TNNT1 CCNA2 DEFB1 RNASE1 CCL20 CEP55 RSAD2 CCL3 BIRC5 CTSW TPX2 CCNB2 RMI2 IL1B TNFAIP6 C1QB EREG HBA2 RRM2 MAFF CDC20 STAP1 ANKRD22 TMT1B FAM20A KCTD14 SIGLEC1 H2BC5 SOCS1 MKI67 CXCL11 USP18 SERPING1 CH25H CXCL10 FFAR3 IGFBP4 CD69 JCHAIN ISG20 DHCR24 PLK1 CCNA1 BUB1 HBB CD274 CDK1 IL6 CCL2 MYBL2 CXCL3 HAPLN3 CST7 TOP2A NKG7 MS4A4A AXL COXFA4L3 P2RY6

Column: mmc3.xlsx-Table_S3E-Unnamed_6
Genes (79): CLCN4 TMEM37 HESX1 CCL3 HSD3B7 MKI67 CCL20 RHOH LAMC1 CXCL10 IFI27 ANXA3 SLC39A8 ADAMTS2 MT1E GPR183 THBS1 CXCL3 SNAI1 PHLDA3 GPR84 DEFB1 SLCO4A1 CCL2 SCN1B MAFF F3 FLT1 OTOF APOBEC3H SERPING1 IGFBP4 CCL4L2 JCHAIN KCTD14 IL6 H2AC11 RNASE1 MAPK13 CCL4 MT1G RRM2 SLC7A8 AXL CXCL8 IL1B KIFC3 GZMB CLU MYBL2 TNFAIP6 CD69 IDO1 RMI2 BCL2L14 KCNJ15 COXFA4L3 SERPINB2 EREG TMT1B CCL8 IL23A CXCL11 C1QC CH25H MZB1 ANKRD22 COL9A3 RASGRP3 MT1H CFH SIGLEC1 ACOD1 VSIG4 APOE HP TOP2A CXCL2 BUB1

Column: mmc3.xlsx-Table_S3E-Unnamed_12
Genes (75): IDO1 HESX1 MYBL2 CCL3 KCNJ15 GZMB CD163 HBB P2RY6 CXCL11 PADI2 ID1 CLEC4D CLC CD69 C1QB CD72 OPTN IFI27 CCL3L1 TGM1 BCL2L14 LAG3 H3C10 MCEMP1 OTOF RSAD2 CLEC4E CCR2 IL1R2 SOCS3 ADGRG3 PHLDA3 MZB1 PPBP SERPING1 JCHAIN SLCO4A1 LTF CXCL8 C1QC RASGRP3 TNFAIP6 RNASE6 IFIT1 S100A8 APOL4 FFAR3 THBS1 MGAM EBI3 ITM2C HP RNASE2 TNFSF9 STAP1 LILRA4 CCL4L2 OSM ANKRD22 S100P IL6 AXL CXCR1 ELANE IL4I1 MDK SLAMF8 CLU CCL4 CXCL10 S100A12 ALOX5AP SIGLEC1 ANXA3

Column: mmc3.xlsx-Table_S3F-Table_S3F_Direct_targets_of_master_regulators_of_transcription_factors_TFs_for_each_regulatory_network_Related_to_Figure_1D
Genes (286): RGL1 BATF2 C2 NDUFAB1 S100P PSMB9 ARHGAP18 EPSTI1 FFAR2 TXN LGALS9 TRMT6 FCGR3B MAFF PFKP PCNA RNASE1 OPTN CCL3 TIMP1 C1QB COX7C PDCD10 GADD45A MX2 APOL4 FABP5 CD69 ITGB7 MYBL2 MXD1 NDUFS4 MAFB HIGD1A MSR1 PSMA6 MX1 ADM PSMA4 PHF11 CISD1 STK17A ZCCHC2 FKBP5 RHOH FMNL2 PHLDA1 DDX60L SOCS1 INSIG1 TNF TNFSF10 PTPRO CYB5A ANXA4 BLNK PTTG1 MYL6B DNAJB4 BRCA2 TCF7L2 CCNA1 SAMD9 IFI16 GBP3 FAS CDKN1A CXCL11 B2M HBA2 AXL NDUFB1 HMGA1 CD274 CUL1 CXCL10 FBXO6 RUFY4 PARP9 NCOA7 ATP6V1G1 ZC3H12A UBASH3B CCND3 UQCRH MMD IDH1 CDK1 IL6 EPHA1 AEN PIM1 NRIP1 IFI44 MYL12A TPX2 DDX60 OAS2 FRMD3 PRKAR2B IRF7 OAS1 LAP3 PRR5L HSF1 RPS15A SPSB1 EPS8L1 RTP4 E2F2 ADA AVPI1 RPS27L AIM2 IFITM2 PARP3 CD40 STAP1 PML KIAA1958 PDCD1LG2 P2RY6 IFI27 TNFAIP6 PRDM1 GBP2 BATF3 UBE2L6 ZC3H12D C1D GMPR TRIM69 SDC3 NEXN CMKLR1 ARL4A SIGLEC1 MKI67 LDLR IFI44L PTX3 SAMD4A CCNB2 CNIH4 COXFA4L3 SP140 IL1B RPL27 BTG3 EREG SGMS1 MAPK6 CBR1 FLT1 BUB1 TRIM22 GPR65 GGH GPD2 PSMA3 ISG15 ETV7 FCGR3A ZBP1 IL12RB1 ARID5B SECTM1 C1QA STMN1 ISG20 PARP12 MGST3 ATF3 CXCL2 PSME2 RASGRP3 TMEM126B EIF2AK2 IFIT3 TGM2 COXFA4 HEG1 HERC5 SLC38A5 APOBEC3F CCL4 GCNT1 CD63 COX17 HAPLN3 MPO COX7B RBX1 PLSCR1 MYL12B IFIT2 TMTC1 SEL1L3 PLAC8 NET1 TIFA CKS1B POLR2K FAM20A HERC6 CCL2 IFIT5 GAS6 TMSB10 SIRPD CEP55 UPK3A CD79B CRYZ SKIL RGS10 LGALS3BP JUP SAMSN1 RSAD2 GOLT1B SLC39A8 ACOT2 GBP1 SMAD1 SRGN MOV10 PFKFB3 XAF1 SEC61G SPHK1 HMGB2 IL27 BCL2A1 IFI6 TNFAIP3 CD2AP ATP10A CMPK2 VAMP5 USP18 GBP5 POMP NAMPT NMI OASL IFIT1 RHBDD3 GRIN3A ID2 TNNT1 TOP2A C1GALT1C1 CXCL3 IGFBP4 NFKBIZ SQLE DTX3L MYOF CYCS NFIL3 DHFR OAS3 SPATA13 FDXR BLVRA PSMB3 DHX58 HBB PELO MTHFD2 PHACTR2 IFITM3 STAT1 CST7 SAMD9L PSMA5 MAP3K8 IL15RA LONRF1 MRPL14 SNAI1 CNP JDP2 IL21R FGFRL1

Column: mmc3.xlsx-Table_S3F-Unnamed_1
Genes (103): CD63 PARP12 CCL2 NFIL3 ID2 IFI27 IFI35 CDKN1A PARP9 TRIM22 LAP3 CHMP5 MAP3K8 IFI16 ISG15 DDX60L AIM2 PLSCR1 C2 HERC6 SECTM1 P2RY6 GMPR DTX3L PSMB9 LGALS3BP OAS3 USP18 RBX1 LDLR XAF1 FOSL1 IFI44L KCTD14 GCNT1 UBE2L6 CXCL2 GBP1 EIF2AK2 STAT1 PDCD1LG2 TMSB10 PSMB3 OASL IFIT5 PML DDX60 PRDM1 TMEM126B B4GALT5 RHBDD3 IFITM1 IFIT3 IFITM3 CCND3 SAMD9 TRIM69 IFIT1 TXN BATF2 ETV7 CXCL10 DUSP5 FBXO6 DDB2 MX2 PSMA3 HBB ISG20 B2M TGM2 NMI PRSS21 GBP5 ADA CMPK2 OAS2 TNFSF10 COX7C NAMPT NET1 LONRF1 MX1 PEX14 APOL4 BRCA2 IFI6 GCLM RSAD2 CNIH4 EPSTI1 ARID5B OAS1 SAMD9L GRIN3A MT2A CSTA PHF11 GBP2 DHX58 FAS IRF7 MAFF

Column: mmc3.xlsx-Table_S3F-Unnamed_2
Genes (254): JDP2 IL1B SLC38A5 IFI35 PRSS21 COX7A2 ELOVL3 GPR65 POLR2K CMPK2 ADA KLHDC7B SPATS2L UBE2L6 TIFA SGMS1 EPHA1 TPX2 SAMD9 CLU ADM BLNK TNFSF10 GADD45A NFKB1 CXCL3 AGRN DDX60 FBXO6 PHF11 AEN NDUFS4 PTPRO MX2 OPTN RASGRP3 CMKLR1 IL21R ATF3 SLC39A8 CKS1B RUFY4 MAP3K8 CD2AP CD63 LONRF1 SPAG5 MMD TCF7L2 ARL4A PDZD11 COX5B CXCL11 KIAA1958 FKBP5 SRI TIMP1 CTSW S100A4 SRGN DDB2 PSME2 LDLR PFKP MAPK6 PIM1 BATF3 RAP2C CCNA1 PDCD10 CCND3 TMEM126A ARHGAP18 MRPL54 SPATA13 SAMD4A IL12RB1 STMN1 PRR5L AIM2 MT2A ARID5B CD40 RTP4 DTX3L BTG3 RRAS DDIT4 E2F2 IGFBP4 HMGA1 MPO GRIN3A HMGB2 FAM20A UBASH3B IL27 SPSB1 TMSB10 CDKN1A CRYZ FCGR3A TNFAIP3 PHACTR2 NRIP1 PDCD1LG2 RGS10 ETV7 FGFRL1 SKIL FCGR1A CCNB2 AXL TNF PELO ZC3H12A ITGB7 SAMSN1 PEX14 MYL12B CXCL10 ZC3H12D ATP10A RNASE1 SDC3 APOL4 CDK1 NDUFA12 PSTPIP2 STAT1 BRCA2 PLSCR1 SIRPD SIGLEC1 CD274 CEP55 NFIL3 ADAMTS2 CNIH4 FCGR3B MAFF AVPI1 CYCS DBI GMPR TXN DUSP5 MRPL14 NKG7 EPSTI1 HESX1 USP18 FRMD3 ANXA4 NFKBIZ FOSL1 PRDM1 IL6 PSMA5 FDFT1 HAPLN3 HEG1 GPD2 GAPDH LGALS3BP BCL2A1 IFIT3 NCOA7 RHOH UPK3A C1QC SNAI1 DHCR24 C1QB NDUFB6 SERPING1 PSMA6 IFIT2 CD58 COX7C FAS GGH CHMP5 NMI COX7B PLAC8 CUL1 GCNT1 NET1 PSMB3 DDX60L RGL1 P2RY6 IFITM3 RHBDD3 PFKFB3 FDXR APOBEC3A PARP3 IFITM2 C2 JUP C1QA PTX3 MGST3 APOBEC3G SESN1 IFI16 GBP2 CCL2 SLC7A5 CCL20 SEC61G MOV10 PCNA CCL3 BATF2 ZCCHC2 LGALS9 GSTO1 S100A8 MXD1 HIGD1A LGALS1 ACOX2 XAF1 B2M PIM3 FFAR2 MYL12A CKS2 SMAD1 RPS27L GCLM GBP1 CD69 CISD1 TRIM69 NDUFB1 MKI67 LAP3 CBR1 C1D TXNDC17 MAFB CXCL2 TMTC1 MYBL2 FLNB NAMPT CDC20 TGM2 FLT1 EIF2AK2

Column: mmc3.xlsx-Table_S3F-Unnamed_3
Genes (141): PRR5L PCNA IDH1 DDX60 LONRF1 PFDN4 CYCS DHFR CTSD MAP3K8 IL6 BCL2A1 P2RY6 EREG TMTC1 IL27 CBR1 CCL20 JDP2 PELO TNFSF10 CEP55 MYL12B CCL3 OASL PSMA4 ATP10A JUP HIGD1A EIF2AK2 POLR2K RHBDD3 IL15RA FOS SAMD9L COX7C MXD1 IFI16 GOLT1B NDUFS4 MT2A CDKN1A IFI35 GADD45A CRYZ ANKRD22 ZCCHC2 MGST3 TIFA PSMA5 MX2 SERPING1 SPHK1 PHACTR2 LGALS1 PIM1 SPSB1 FDXR PTPRO MYL12A COX17 MAPK6 GRIN3A TRIM22 SRGN PSMA3 RGS10 SEL1L3 FOSL1 HSD3B7 UBASH3B ATF3 IFIT2 MSR1 EPHA1 PRKAR2B NCOA7 CLU S100A8 OTOF GCNT1 GAS6 FLT1 SPATS2L IL1B PFKFB3 NFIL3 MAFF FDFT1 HMGA1 GCLM CXCL10 BTG3 ETV7 CD274 AEN GPD2 RIN1 FKBP5 ZC3H12D ITGB7 E2F2 CD40 SAMD4A CNIH4 ZC3H12A ARID5B COX7A2 TXN RPA3 NDUFAB1 DHCR24 CUL1 CD69 NRIP1 DNAJB4 SLC38A5 NFKBIZ SNAI1 NET1 AVPI1 TIMP1 AIM2 PRDM1 SGMS1 SAMSN1 STAC3 PSMA6 SLC39A8 PARP12 TOP2A ISG20 ARHGAP18 DUSP5 BLNK GBP2 KGD4 GAPDH LGALS9 TPX2 RASGRP3

Column: mmc3.xlsx-Table_S3F-Unnamed_6
Genes (521): JUP BASP1 TRIM22 NEXN MYBL2 CUL1 S100A8 FAM8A1 MDM2 CD80 G0S2 C1QB VEGFA MAFF NSMCE2 CSRNP1 IL1RN HPSE PIP4K2C FAM110B ITM2C MAD2L1BP GABARAPL1 NDST1 MKI67 SRGN CDC42EP2 SOCS1 PTPN7 DGAT2 C1orf54 CSTF2T AQP9 ACTN1 ARL5B TGM1 IL6 RHBDD3 PHF11 IFI27 GLUL IFI44 SLCO2B1 ARID5B RNF8 STAT4 CRTC3 PML PPP1R15B PNPLA1 CXCL11 OASL HMGB2 PHLDA1 AK4 GPR35 CALML4 DTX3L SAMD9L CCL8 NFIL3 SYNJ2 FCGR3B ACAP1 SLA EIF2AK2 GK ZBP1 ADCY9 IKBKE BTG3 ETV7 PER1 SLCO4A1 IL1B ZNF350 KIF23 NPL LILRB4 ZBTB5 MAP3K8 ST14 FXYD6 GIMAP4 ZNF668 B4GALT4 LRRK2 SERPINF1 ADORA3 LMNB1 RNF24 ABCA1 ALCAM JARID2 CDKN2C RALGDS GBP3 SLC12A8 S100P MSR1 NINJ1 TBC1D2 IDH1 S100A12 CDKN1A MX2 CNP VCAN GRIN3A TAGAP SLC37A4 SIGLEC7 NLRP3 SIRPD BATF2 IL23A ATF3 RASGEF1B VAMP5 GZMB SOD2 BRCA2 ALOX5AP PPIF ETS2 PHLDA2 RNF19B MAPK6 IFIH1 CCDC92 ISG15 IL27 TCF4 IER2 F3 MYO7A P2RY6 ACP2 HSPA13 CYB5A CLEC4E MYL12A MX1 PARP3 ADM DHX58 CMPK2 NAPA CYB5R2 IFIT3 CLCN4 CMKLR1 UPK3A ACVRL1 IFI6 JUN SAMSN1 STEAP4 ACE RBKS SELL MT1F PIM1 TSC22D1 DUSP2 THBD PELO CLU TNFAIP3 CREM LAP3 COXFA4L3 PLK3 ITGB7 DUSP1 PLEK PLSCR1 ABTB2 CTSA MMP19 BCL2A1 NCF4 CD69 ACOX2 RAB13 TMEM106A ZNFX1 CCL20 RBMS2 PLEKHG2 TAP1 AVPI1 MCTP2 BCL2L14 JPH4 HLA-A GMPR ADAMTS2 GBP1 CFH TMEM123 DNAJC15 CD2AP CD274 EPSTI1 APOL3 KIFC3 PCNA SLC39A8 FLT3 MYO7B IL18 AIFM2 PTP4A1 STARD10 TEC RPS27L FDXR TNFSF13B FKBP5 LDLR TGIF1 TMEM37 TNFSF10 SIAH2 KIAA0319L LHFPL2 CYP1B1 RNASE6 PPP1R15A PIP5K1A ARHGAP18 CNIH4 NR1H3 TRIM7 PTGER2 STOM COX7B CHST12 TIFA ZNF93 NR4A2 SLC6A12 KCNJ15 LAMC1 CRISPLD2 SNAI1 AEN PLTP CD40 RTP4 FAS ISG20 SMPDL3A BLNK PLK2 FOSL1 SPATA13 ZNF267 BCL3 C1GALT1C1 MICA CEBPD ID2 ADCY3 XAF1 FAM20A C2 CASP4 TMEM60 PRR7 TIPARP CD63 GZF1 PDE7A NAMPT EPHB2 APOBEC3H TOR1B STX3 TNFRSF21 BAG3 SLAMF6 PRKD2 TNS1 HEXB LZTS2 GPR183 SLC2A3 USP15 GPR180 FNDC3B RSAD2 OPTN ZNF438 TMEM144 N4BP1 ANKRD9 SERPINB2 SLC48A1 THBS1 ST8SIA4 HLX KIAA1958 TNFAIP6 CCR1 C1QA PARP9 PAQR8 STAP1 MGST1 OSM ZNF140 PSMA6 FAR2 ZNF688 MARCO NMI GPD2 OAS2 MKNK1 PDE4B FAM117A MAP2K6 TMTC1 ENPP2 SERPING1 ATP10A IDO1 HAUS4 PTPRO RCN2 SDC2 LIMK2 PHF21A EIF4G3 DRAM1 MDK TFEC PDLIM7 RIN2 IFITM3 PRDM1 IFIT2 RHOH LRRCC1 IFI44L ZC3H12A ADAM8 AFF1 LTB4R DNASE2 PTX3 HIF1A RIGI BMF NFKBIA SLC7A8 LRRC4 APBB3 CCL4 CD14 HS6ST1 RAB20 CBR1 FFAR2 PLAU PPME1 GALM ATP8B4 ZBTB16 ICAM1 MCL1 IGFBP4 ZCCHC2 ACTA2 CD82 QPCT CKAP4 CCL3 MNDA FLT1 ANXA3 PRPS2 GDPD5 RUFY4 CCRL2 CTSB GRN GPR65 COX7A2 PDCD1LG2 TRIM69 IL4I1 SPHK1 CLIC4 NFKBIZ KCNJ2 SPTBN1 GADD45A RIPK2 DENND1B GPR18 SAMD4A CXCL3 NFE2L2 DDAH2 VNN2 SLC31A2 MT2A SLC46A1 PLAC8 SAMD9 SIGLEC1 PFKP DCUN1D3 HERC6 ACSL1 APOL4 STAT1 B4GALT5 NFKBIE GPT2 ZC3H12D RAPGEF2 SIPA1L2 NR4A3 IGF2R HAPLN3 SPATS2L ANKRD28 MED21 SEL1L3 CXCR2 KIAA0040 IL15 AMPD3 SIRPA AMIGO2 DSE GLRX MRPL14 ICA1 NCOA7 GM2A TREX1 MXD1 DYSF ACSL3 MICALL1 EREG CD72 CCR2 LYRM1 GBP5 PLD3 ZNRF2 TXN RASGRP3 RNASE1 ALDH1A2 EVI2A FCGR1A NCF1 EPS8L1 STK17A FLOT1 IL15RA SCAPER PHC2 IL1R2 DNAJB4 IPCEF1 BUB1 CDADC1 IL6ST SOCS3 SLC2A1 TRIM5 IFI16 TBC1D22B FPR1 HERC5 BLZF1 IRF7 SGMS1 CRADD FZD5 UBE2L6 MGAT4A PSTPIP1 SLC17A5 ID1 MS4A6A IER3 AIM2 CXCL10 NTNG2 AXL PRRG4 CCDC51 CXCL2 FLVCR2 SDC3 TMEM62 LGALS3BP PPM1K CISD1 BPGM CCL2 LGMN IFIT1 GAS6 GPR160 PFKFB3 NRIP1 OAS3 ZFYVE26 PTAFR DDX60 USP18

Column: mmc3.xlsx-Table_S3F-Unnamed_7
Genes (140): NR1H2 STAT1 ISG20 CASP4 ETV7 PRKD2 IFITM1 ISG15 LRG1 GCLM NFIL3 AK4 BATF2 ID1 MED21 CHST12 ZNF79 APOL4 IFI44L ENTPD6 IFIT1 GMPR IRF7 GGT1 USP18 SAMD9 SPTBN1 TAP1 MAP3K8 FOSL1 NAPA C2 NR4A2 MAFF DRAM1 JARID2 SLC37A4 PLSCR1 EIF2AK2 CDKN1A PML PPP1R15B OASL ICAM1 ZNF331 CHMP5 CMPK2 RHBDD3 PRSS21 KCTD14 ZNF267 IDO1 KIAA0040 NMI DDB2 BRCA2 SLC2A3 OAS3 MAD2L1BP IFIT3 PPA1 PHF11 IFI27 PRDM1 LTB4R PDCD1LG2 LAP3 SAMD9L RNF24 SOCS3 CREM TXN WDR25 APOL3 TRIM22 PIM2 N4BP1 MGST1 RIGI RSAD2 NAMPT IL6ST ARID5B IFI16 IFI6 B4GALT5 FZD5 ACTA2 P2RY6 CNIH4 CREG1 ZNFX1 BLZF1 ID2 LDLR ANXA3 DDX60 LRRC61 CCL2 UBE2L6 GBP1 TMEM62 GBP5 OAS2 FLVCR2 STEAP4 CXCL2 CD63 IFIH1 SOD2 AIM2 MSRB2 PGD TNFSF10 MX1 IFI35 PLEKHG2 IFITM3 CYP1B1 CSTF2T BCL3 XAF1 DTX3L CXCL10 PARP9 BMF GABARAPL1 NXT1 PLAU FAS DHX58 MYO7B HERC6 ETHE1 TRIM5 TMEM37 LGALS3BP MX2 THAP2 EPSTI1

Column: mmc3.xlsx-Table_S3F-Unnamed_8
Genes (433): PPP1R15B S100A8 THAP2 IL27 CCDC51 SLC37A4 MGST1 DTX3L MT2A ZNF267 AIFM2 DDIT4 CD81 LTB4R S100P HAUS4 ICA1 HESX1 ABTB2 CLU SLC39A8 ST8SIA4 LMNB1 FCGR1A DDX60 LMTK1 ID2 IL1RN APOBEC3A AXL GDPD5 ARL5B CD80 ETS2 ATP10A MS4A6A CASP10 CD82 ADORA3 INO80C BCL2L14 CREM PAQR8 NAMPT GLRX SLC12A8 TNFSF10 CD72 ACE TSC22D1 CASP4 DSE SAMSN1 RALGDS JUP SDC2 SGMS1 RASGEF1B TGIF1 ACP2 FNDC3B CH25H NPL P2RY6 MAP3K8 LRG1 ABCA1 BTG3 OPTN PLAUR CXCR1 ZC3H12A CRISPLD2 IL23A SRGN ZNFX1 TREX1 ZCCHC2 ETV7 GRIN3A JPH4 SLC46A1 ANKRD9 IER2 CHST12 EPHB2 VCAN MYL12A IGFBP4 LRRC4 DUSP1 CXCL3 IL18 TREM1 PIM1 CCDC92 ZNF668 PDE4B ATP8B4 RNF24 CCL4 PCNA ACVRL1 MAFF MCTP2 GPR35 UPK3A SPTBN1 SPHK1 SDC3 FOSL1 PTPN7 NMI APOBEC3H DUSP2 CLEC4E N4BP1 CXCL2 FLVCR2 PLTP PNPLA1 PIM3 AGRN GADD45A SAMD4A PSMA6 TGM1 COL9A3 ACSL3 JARID2 EIF4G3 NCF4 RAPGEF2 TRPV4 S100A12 UBE2L6 ADAMTS2 SPATA13 TMEM62 PLAU GNA15 IFIT3 AK4 NR4A2 CFH NFE2L2 CCR1 PPM1K RELB NFKBID QPCT CD63 PDE7A SCN1B F3 NFKBIZ CYB5R2 KLHDC7B FAM20A ADCY9 RNF19B FRMD3 NFKBIE TEC APOE NFKBIA LYRM1 DENND1B ZNF496 CXCR2 CCL3 BCL2A1 SLCO2B1 CDKN2C AEN SLC22A4 TNFSF9 EIF2AK2 PPP1R15A ICAM1 SOCS3 PHF21A SIRPA IL1B CCRL2 NEXN IL6 CXCL10 ADAM8 GBP1 IL6ST CASP5 IFI16 SLC7A5 PGD IER3 VNN2 HLA-A BATF2 HSPA13 CKS2 FSTL3 KIAA1958 COX7A2 ZNRF2 TMEM60 MMP19 NCOA7 SESN1 SOD2 IL1R2 ITM2C CD14 FKBP5 LIMK2 IPCEF1 CCL20 SERPINF1 NINJ1 C2 RCN2 IL4I1 ARHGAP18 C1QA ZBTB5 GMPR MARCO TIPARP DRAM1 AVPI1 TFEC PLAC8 PFKFB3 TMEM37 RIPK2 SYNJ2 AQP9 AIM2 MRPL14 GCLM VEGFA ALCAM PRKD2 VAT1 LZTS2 CD274 C1QB RUFY4 NR1H2 LRRC61 CRADD TRIM69 KCNJ15 MX1 CISD1 TNNT1 PTX3 B4GALT5 PER1 NFIL3 HLX ZBTB16 CLIC4 RIN2 CHMP5 KIFC3 MKI67 SLC31A2 STAT1 BLNK TXN RPS27L CLCN4 FAM117A GPR18 CSRNP1 TNS1 NFKB1 MSRB2 HIF1A MYO7B GK PPIF ST14 NR1H3 PPA1 CES1 XKR8 SLC7A8 THBD LGMN MGAT4A PDLIM7 CKAP4 GALM SPATS2L NTNG2 GPX3 SLC6A12 PHF1 SMPDL3A TAGAP FCGR3B SIGLEC7 C1QC TBC1D22B CDKN1A PHLDA2 PPME1 BASP1 BCL3 ZC3H12D ALOX5AP GPR160 ADCY3 STEAP4 HAPLN3 ALDH1A2 PSTPIP1 DGAT2 IKBKE FFAR2 CBR1 OASL EPSTI1 CCL2 PHC2 STAT4 NDST1 PLEK PDCD1LG2 GPD2 TCF4 TMTC1 NRIP1 MYBL2 FAM110B PFKP IGF2R PELO KCNJ2 SERPING1 ENTPD6 RHOH VAMP5 MX2 PRR7 ATF3 MAPK6 ADM TMEM123 IL15 FLT1 FXYD6 SAMD9 RTP4 SNAI1 DCUN1D3 MDM2 SERPINB2 FPR2 TIMP1 CD69 GLUL MRPS18C BMF CLEC5A CSF2RB GPT2 FLT3 PTP4A1 IFITM3 TIFA GPX1 FAR2 RIGI GABARAPL1 SIAH2 GRN PLEKHG2 CTSB CMPK2 BAG3 TRIM7 CD40 SLCO4A1 SESN2 LDLR NXT1 ZNF438 MPO ACOX2 LHFPL2 GGT1 ANKRD28 NR4A3 FAS HS6ST1 KIAA0040 MXD1 PAFAH1B3 NAPA HMGB2 PTPRO NLRP3 PTAFR EBI3 TNFAIP3 ARID5B KREMEN1 ACTN1 THBS1 CD2AP MAP2K6 MYO7A CXCL11 RASGRP3 AMPD3 SLA S100A9 PRDM1 SIGLEC1 CUL1 ACSL1 PLSCR1 CMKLR1 IFIH1 USP18 HBEGF CCL8 ACTA2 BPGM TMEM144

Column: mmc3.xlsx-Table_S3F-Unnamed_9
Genes (226): ANKRD28 SEL1L3 MAFF HS6ST1 IKBKE TIFA TMEM123 LTB4R CXCR1 CMKLR1 MAPK6 IDH1 NINJ1 VNN2 ADM TRIM69 SLC7A5 DUSP1 NRIP1 MMP19 CDKN1A KIF23 MT2A TGIF1 ATP8B4 SESN1 GPR183 CRISPLD2 AVPI1 IER3 GADD45A NDST1 FAM110B EIF4G3 SRGN GPR65 PSMA6 MDM2 CDKN2C RHBDD3 DNAJB4 LYRM1 KIAA0040 IL15 JUP AIM2 SPATS2L RPS27L CREM STEAP4 ZC3H12A OTOF CES1 LGALS3BP N4BP1 C6orf120 S100A8 DENND1B PHC2 SPTBN1 GPR84 SLC7A8 FOSL1 CSF2RB CCL20 TIPARP MICALL1 BLNK PPM1K SERPINB2 PADI4 MGAT4A SLC12A8 SOCS3 LAMC1 STX3 RRM2 F3 B4GALT5 ACTA2 ETS2 NEXN PLK2 PAQR8 TXN COL9A3 TRIM22 ANKRD22 ID1 NCF4 PHLDA2 CD2AP PCNA FNDC3B IL1B RAB13 MGST1 PRR7 FOS SPHK1 ST14 TNFRSF21 SAMD9L SLC2A1 AIFM2 TIMP1 PPIF PRDM1 FPR1 KIAA0319L CD82 GPD2 NFKBIZ CCL3 ABHD14A ZCCHC2 CBR1 SYNJ2 DSE CTSB PTP4A1 ACSL1 FKBP5 VCAN EVI2A SOD2 GAS6 SLC37A4 FXYD6 ARMC5 PLTP ADORA3 GPR160 NR4A2 TRIM5 NFE2L2 RASGRP3 THBS1 EREG SLCO4A1 HBEGF SMPDL3A ST8SIA4 RASGEF1B TMEM37 S100A9 ICA1 GK ACP2 PLAC8 BCL2A1 TMTC1 CUL1 PDE4B IL18 SGMS1 GMPR MAP3K8 LRRC4 BAG3 BPGM LHFPL2 CTSD PLAU SIGLEC1 SLC39A8 RIGI IL1R2 AFF1 NTNG2 PTPRO ACVRL1 NFIL3 GABARAPL1 DRAM1 ISG20 RNF24 IPCEF1 TRPV4 SAMSN1 RAPGEF2 STAB1 SLCO2B1 GCLM PFKFB3 IL6 SLC48A1 GRIN3A GPX3 PIM1 PELO STOM AQP9 ZNF668 KCNJ15 ZNRF2 PTPN7 IFIT2 RUFY4 PHF1 ATF3 TFEC DDIT4 ACSL3 SLC46A1 CXCL2 STAC3 ALOX5AP IL15RA IFI35 NPL S100A12 IL6ST PDLIM7 BLVRB HLX LZTS2 TNFSF10 P2RY6 MX2 EIF2AK2 HP FAM20A FAS CLU CXCL10

Column: mmc3.xlsx-Table_S3F-Unnamed_10
Genes (355): PRR7 C1QA FLT1 CLEC6A CD14 WDR25 CDKN1A MAPK13 ATP8B4 NFIL3 SPTBN1 ABTB2 NTNG2 KIAA0319L FXYD6 SLAMF7 ARID5B N4BP1 GLUL TNS1 ZBTB16 LZTS2 SNAI1 HAUS4 PAQR8 DNAJB4 PTGER2 MSR1 IFIT2 RCN2 P2RY6 CD300E THBD CUL1 NCF4 PSTPIP1 MYO7A MARCO FAM117A TAGAP SAMD4A IER2 OASL BMF BLZF1 ZCCHC2 ACAP1 MX1 RUFY4 RBMS2 ICAM1 JUP CCR1 IER3 IL1RN GM2A FRMD3 CCRL2 ALCAM VNN2 BRCA2 ACTN1 CD82 HBEGF PRKD2 NCOA7 TMEM37 GBP1 PLEKHG2 MPO ITM2C CCL8 ENPP2 GDPD5 PTPN7 G0S2 MKNK1 USP15 SEL1L3 DSE VAT1 CASP4 TNFSF10 GPR65 EPHB2 TFEC SCARF1 NRIP1 KCNJ15 CD69 TNFSF13B HAPLN3 MAP3K8 RIN2 S100A12 TOP2A LDLR NEXN CCL20 ZBTB5 TNFAIP3 STOM BCL3 PLEK PFKFB3 SOD2 IFITM1 MYL12A SLC31A2 TBC1D22B SGMS1 AIFM2 THAP2 TNFAIP6 AMIGO2 LAP3 IGFBP4 PER1 MYBL2 CCDC51 PHC2 ADORA3 IL1B THBS1 SLC39A8 ZNF438 GRIN3A KIAA1958 MXD1 ANKRD28 ZC3H12D PHLDA2 IL27 C1QB GK SIGLEC1 C1QC RAB20 AMPD3 CD40 ID2 SIPA1L2 CSF2RB STAB1 MYO7B MDM2 GLRX IL23A PDE4B PHF21A LAMC1 BCL2A1 NMI RNF24 NFKBID NFKBIZ ALDH1A2 PLSCR1 QPCT PELO SIRPA FKBP5 LIMK2 CES1 LTB4R PTAFR LMNB1 IGF2R DCUN1D3 SLC2A1 ZNF496 ERLIN1 GCLM PTPRO GRN S100A9 NINJ1 EREG TGIF1 RAB13 AK4 RASGRP3 IDO1 FAS INO80C AIM2 SLC22A4 JARID2 SELL ATP10A LRG1 CXCL2 PDLIM7 LYRM1 GGT1 C1orf54 TMEM123 PIP5K1A NR1H2 ANXA3 SLC46A1 PNPLA1 MT2A BATF2 GIMAP4 PLAU AFF1 CHMP5 NAPA NAMPT MGST1 GPR35 TIPARP TXN NR4A3 ATF3 ST14 SLCO4A1 HIF1A ACTA2 LRRC4 EIF4G3 SPHK1 SAMD9L KIAA0040 RIPK2 VAMP5 ICA1 NFKBIE RNASE6 CLCN4 FAM20A DUSP2 ACVRL1 BPGM SDC2 MMP19 TMTC1 MCL1 FLVCR2 RAPGEF2 GPR160 RNASE1 SIGLEC7 ANKRD22 IFI16 PRDM1 NDUFB3 IL4I1 CTSB VEGFA TCF4 IFIH1 NR1H3 NFE2L2 SLC6A12 IKBKE FFAR2 FAR2 LY96 ZC3H12A EPSTI1 ACE ABCA1 PSMA6 AVPI1 ADCY3 DYSF NPL CLEC5A TSC22D1 CXCR2 ITGB7 ZNFX1 SOCS3 SAMD9 SIRPD CRADD FCGR3B MSRB2 STEAP4 GPR84 KREMEN1 ZNF668 TRIM5 CCL2 CLEC4E VSIG4 FZD5 MCTP2 STAP1 IL1R2 FNDC3B MAP2K6 IL6ST KIFC3 TMEM106A JPH4 SAMSN1 KLHDC7B PLAC8 RHOH HLX RALGDS CALML4 SERPING1 IL18 PPIF PFKP SLA GALM GAS6 CD274 CYB5R2 OSM PIM3 PTP4A1 MRPL14 CXCL3 XAF1 F3 S100A8 SLCO2B1 DENND1B MGAT4A ETV7 FAM110B CD2AP NDST1 CD63 EIF2AK2 PHLDA1 AQP9 VCAN SRGN SERPINB2 AGRN CREM NR4A2 ST8SIA4 TRIM7 RTP4 GNA15 C1GALT1C1 BLNK SLC48A1 IPCEF1 ETS2 ALOX5AP GPD2 TMEM144 MX2 RASGEF1B SOCS1 DRAM1

Column: mmc3.xlsx-Table_S3F-Unnamed_13
Genes (533): EVI2A PRDX4 UPP1 SLC22A4 FOS S100A9 MGST1 CHI3L2 OAS1 IL4I1 MNDA PRRG4 QPCT NAMPT GABARAPL1 CLIC4 GPR183 SEC11C CD55 OAS2 STAP1 COX7C CLU CLEC4E MRPL17 TRIB2 LGALS3BP MED21 LDLR RTP4 CIRSR CEBPD UBE2L6 SIRPA APOL4 SMARCD3 MYBL2 HAVCR2 CST7 SYNGR1 NDUFS5 C1orf52 ZNF350 CYP27A1 MRPL14 UQCRH TMEM123 CRIPT OASL OSM BLZF1 NDUFB3 CKS2 SQLE FDXR SUB1 PHACTR2 GGH MAD2L1BP IFIH1 SLC40A1 UPK3A CCRL2 OAS3 TIFA TGM1 IFI27 TSC22D1 C1QA STAT4 WDR26 MDK TMEM140 CDC42EP2 ALPK1 FLT1 SIGLEC7 NR1H3 PXN MGAM TMUB1 HAPLN3 BRI3 APOBEC3H NEK3 SLC39A8 NFKB2 COX17 MRPS23 IL1RN TMSB4X ISG20 HIP1 RFXANK CREB5 FKBP5 CD2AP HPSE CSF3R MTHFD2 F5 ID2 PHACTR1 MCTS1 ITGB3BP GAS6 CD36 C8orf76 RGL1 CCL5 CCL3 CD69 AXL AIM2 BHLHE40 RPL36AL STARD10 CD59 RPS20 TAP1 CD1D GLRX KIAA1958 LILRB4 BOD1 CD48 SERPING1 IFI44 GPR35 MRPS18A TGIF1 XAF1 RHBDD3 DGAT2 HMGB2 BUD31 GPR18 NME7 TGM2 C1QB KIAA0040 MDM2 UQCRB GSTM4 S100P EPHB2 LAP3 LMNB1 ACP2 SGMS1 SRGN NDUFC1 ST8SIA4 CRTAM CHSY1 CITED4 DDAH2 CTSA ASCL2 OTOF TFEC PPP1R15A CD63 IDO1 NCF1 PSMA6 KAZALD1 IDH1 HEBP2 FRG1 LAG3 DYSF SDSL GADD45A C4orf33 ORAI2 IGSF8 SKA2 LYRM1 IL1B SGMS2 GIMAP2 SLAMF6 CISD1 ZC3H12A CXCR2 SIL1 CRADD NEXN STMN1 MXD1 SNRPG CDKN2C TMEM106A ETV7 MRPL46 GIMAP7 GBP1 LARP7 GMPR MS4A6A GZMB KYNU FABP5 PPBP PFKFB3 STOML2 MMD FCGR3B LITAF PDCD1LG2 ADCY3 PRPS2 S100A12 EMB MAFF RUFY4 RPS27L CCND2 SLC37A4 ABCA1 TXN PSMA5 TNFAIP6 IL6 CHST11 CDC50A CMKLR1 CDKN1A HERC6 CAPG PAK4 EAPP PSMA4 SLC2A3 GCA SOCS3 TNNT1 P2RY12 NDUFB1 GTF2B DHRS9 SNRPB2 HLA-A IL13RA1 IGFBP7 PCNA IL1R2 MRPL44 DDIT3 BASP1 CXCR4 CXXC5 FBXO8 APOL3 IFI44L THBS1 FBXO6 COPS2 CREM LIMK2 FFAR2 GBP5 TBPL1 METTL5 LEPROTL1 PLK2 GRIN3A TNFSF13B NET1 FRMD3 VCAN MARCKS SAMSN1 GALM YEATS4 KCNJ2 NCF4 CD82 TAP2 PARP11 SH3BP5L FLOT1 CRISPLD2 PER1 ADM SOCS1 MYBPC3 THUMPD2 RPS26 ETS2 SLC7A5 ZNF669 DHCR24 CNIH4 MINPP1 USP18 TNFSF9 MRPS33 ENTPD1 KCNJ15 TMEM126B GDPD5 GPR65 SLC31A2 HBB IRF7 CD274 CD40 C1GALT1C1 ECHDC3 RNF8 CHCHD1 POLR2K ELL2 FCGR1A ARID5A AQP9 TMSB10 ABTB2 NSA2 TIMP1 PRDM1 SPATS2L CMIP SP140 NSMCE2 MORN2 PSMB9 PARP8 CYB5A DHX58 CXCL11 MGST2 CRTC3 EGR2 ALOX5AP NTNG2 KCTD12 TMEM106C SLAMF8 GZMA DNASE2 UBXN2A OPTN SLCO4A1 MPO FPR1 E2F2 UAP1 TMEM60 CISH BIRC3 TP53INP2 PLBD1 MX2 RASGRP3 HLX SP100 GLRX2 BCL3 DYNLT1 B2M STOM TNFAIP3 EPSTI1 TRIM69 ST14 CHST12 ATG10 IFI16 ID1 C2 VAMP5 GIMAP4 NLRP3 IL6ST ATP6V1G1 CASP4 LSM1 EIF2AK2 SAMD9 PLD3 ZBP1 IL15 CD84 NUCB2 CCDC28A JUP LYSMD2 ZNF467 SUSD3 ISG15 ACSL1 FKBP11 TNS1 FKBPL DNAJC15 STAT1 PCGF6 POMP ATF5 CCL4 STAB1 NINJ1 CRNKL1 DRAM1 P2RY6 OAF TRIM5 PTPN7 NMI PROK2 SIGLEC1 RHOH PTTG1 RWDD1 MARCO CD72 CBR1 PSMB3 PDCD10 SPATA13 SLA SYTL3 CCR1 MED30 EGR1 SNAPC5 SDC3 FAS PHC2 MCTP2 IKBKE ZNF595 LRRCC1 CXCL2 ITGB7 SELL CLEC4D PDLIM1 ANAPC10 SLC35E3 IFIT1 ATP10A PICK1 GRN SCD CMPK2 PLEKHG2 CENPW RABAC1 PSMA3 IER3 GBP3 GEMIN7 GPD2 YPEL3 BTN3A1 CLEC2B IFI6 ATP8B4 APOO GSN SAMD9L PDLIM7 TOR1B RSAD2 IFIT2 PFKP TRIM21 MRPL15 STX3 PDE4B BCL2L14 TNFSF10 NCOA7 PLSCR1 ACTA2 ARHGEF3 G0S2 MAGOH IFIT3 GK TRIM22 PSMA2 MRPS14 FAM8A1 CXCL10 EVI2B RAB1A ANXA3 GM2A PDE7A HERC5 CCR2 PIM1 FAM174A GLUL MX1 MRPL27 PARP3 SLPI PTX3 PELO SERPINB1 DBF4 JUN TLR4 ACTN1 FOSB CLIC1 COX7A2 IL15RA ZNF496 LGMN PLAC8 RIGI PARP9 ACAP1 MSR1 IFITM3 SLC45A4 RASGEF1A STK17A LHFPL2 AEN ITM2C FNDC3B TREX1 NOTCH4 BCL2A1 RBX1
